Paper: PMC5342430
Source: Rummagene, which extracts columns of genes from supplementary tables. Genes are given as human symbols even where the study used another organism, and not in the table's order.

Column: oncotarget-07-55473-s002.xlsx-DEGresults_Grp1AvsCtrlA-Symbol
Caption: activator (PLAU) and CD44 was observed at 3 hrs of co-culture (Figure 2A and **Table S1**)
Genes (785): ABCA1, ABCG1, ABTB2, ACKR1, ACKR3, ACOT4, ACOT9, ACSL1, ACSL5, ACVR2A, ADAMTS1, ADCY7, ADCY9, ADGRG5, ADM, ADORA2A, ADORA2B, ADRB2, AGPAT4, AK2, AKAP1, AKAP11, ALKAL1, ANGPTL4, ANKRD28, ANTXR2, ANXA5, ANXA8, AP4B1, ARHGAP19, ARHGAP30, ARHGAP9, ARHGEF10, ARHGEF39, ARID3A, ARID4A, ARL5B, ARL8B, ARV1, ASCC3, ASMTL, ASPM, ATAD2, ATF3, ATF5, ATF7IP2, ATM, ATP2A2, ATP2B1, ATP8B2, ATRN, ATXN2, AURKA, AXIN2, B3GALNT1, B3GNT2, B3GNT8, B4GALT5, BASP1, BAZ1B, BCL11A, BCL2, BCL6, BMP8B, BORA, BTG1, C1QTNF1, C1orf21, C3AR1, C5orf34, CA2, CAND2, CARD8, CARD9, CBL, CCDC146, CCL14, CCL2, CCL20, CCL22, CCL3, CCL3L1, CCL3L3, CCL4L1, CCL4L2, CCL5, CCM2L, CCN2, CCNA2, CCNB1, CCNG2, CCR2, CCR7, CD1D, CD200R1L, CD300LF, CD33, CD40, CD44, CD58, CD69, CD70, CD83, CD93, CDC20, CDC40, CDCA2, CDK6, CEBPA, CELF2, CEMIP, CEMIP2, CENPE, CEP128, CEP192, CEPT1, CFLAR, CGN, CHD8, CHD9, CHORDC1, CHST10, CHST7, CIDEB, CKAP2, CKB, CKS2, CLBA1, CLCF1, CLCN3, CNR1, CNTLN, CNTRL, COL8A2, COLGALT1, COXFA4L3, CRABP2, CREB5, CRLF2, CSF2, CSF2RA, CSRNP1, CSTF3, CTHRC1, CTPS2, CTSC, CUL1, CX3CR1, CXCL1, CXCL10, CXCL2, CXCL8, CXCR3, CXCR4, CYB5D1, CYBC1, CYP1B1, CYP27B1, CYP4B1, CYTH4, DACH1, DCAF12, DCAF7, DCTN5, DCUN1D3, DDIT4, DDX60L, DEF8, DENND3, DENND5A, DEPDC1B, DEPTOR, DHRS9, DISP1, DIXDC1, DLX1, DLX3, DMRTA2, DNAAF1, DNAAF9, DNAJB1, DNAJC24, DOCK8, DPY19L4, DRAM1, DROSHA, DTNA, DUSP1, DUSP5, DUSP8, DYRK2, EAF2, EBI3, ECE1, EDEM3, EEF1AKMT3, EFNA1, EGR1, EGR3, EHD1, EIF2AK2, ELOVL7, EMILIN2, EMP1, EOMES, EPDR1, EPHA2, EPOR, EPSTI1, ERLIN1, ETNK1, ETV5, ETV6, EVI2A, EVI2B, EXO5, F3, F8A1, FAM117B, FAM133B, FAM135A, FAM167A, FAM174A, FANCE, FASTKD1, FCGR1A, FERMT2, FEZ1, FGD2, FGD3, FHL2, FHOD1, FNDC3B, FOS, FOSB, FOXO1, FRAT2, FTH1, FYB1, FZD2, G0S2, GABPB2, GADD45B, GALK2, GAPT, GBGT1, GBP2, GBP5, GCH1, GCNT1, GEM, GFI1, GGA2, GHRL, GIGYF2, GLCCI1, GLRB, GMEB2, GNA15, GOLPH3L, GPATCH4, GPR132, GPR18, GPR3, GPR55, GPR68, GPR84, GPSM2, GRAMD1A, GRAMD2B, GRINA, GSAP, GSDME, GTSE1, GXYLT1, GYG1, GYPC, HBEGF, HEATR5B, HELZ2, HERC4, HERPUD1, HHEX, HIVEP1, HJURP, HLX, HSPA1L, HSPA5, HSPA8, HSPH1, ICAM1, ID1, ID3, IER3, IER5L, IFI44, IFIT1, IFIT2, IFIT3, IFITM1, IFNB1, IFNGR2, IGFBP3, IGFBP4, IGIP, IL10RA, IL15, IL18RAP, IL1A, IL1B, IL1RN, IL23A, IL4I1, IL4R, IL6, IL7R, INSIG1, INTS13, IRAG2, IRAK2, IRF1, IRF7, IRF9, ISG20, ITGA4, ITGA5, ITGAL, ITPRIP, JAG1, JKAMP, JUN, KANK1, KBTBD11, KCNG1, KCNJ2, KCNK6, KCTD12, KDM6B, KIDINS220, KIF13B, KIF20A, KIF20B, KIF2A, KISS1, KLF4, KLHL35, KYNU, LACTB, LAMP3, LARP4, LBR, LDLR, LEPROTL1, LFNG, LIF, LIN9, LMAN2L, LMNB1, LMO2, LPAR1, LPAR6, LPXN, LRIG1, LRP12, LRRC17, LRRC45, LRRC8A, LTA, LTB, LYL1, LYST, MAFB, MAFF, MALT1, MAMLD1, MANBA, MANEA, MAP10, MAP1LC3A, MAP2K3, MAP3K1, MAP3K4, MAP3K8, MARCKS, MC1R, MCEMP1, MCM3, MCOLN2, MCOLN3, MEF2D, MEIOB, MELTF, METRNL, METTL1, METTL3, MFSD2A, MGA, MGAT1, MIS18BP1, MKI67, MKNK1, MLEC, MLF1, MLLT10, MLLT6, MMACHC, MOB3C, MORC2, MPP1, MRPL35, MS4A4A, MS4A6A, MS4A7, MSC, MT1A, MT1E, MT2A, MTCL2, MTERF3, MTF1, MTO1, MTSS1, MUC1, MVB12B, MX1, MX2, MXD1, MYADM, MYB, MYBPC3, MYBPH, MYO1G, NAA16, NAB1, NAB2, NABP1, NAMPT, NCDN, NCOA7, NCR3LG1, NECAB3, NEMP1, NEU4, NFATC1, NFKB1, NFKB2, NFKBIE, NHLRC3, NIBAN1, NINJ1, NLGN4Y, NLRX1, NMB, NOCT, NPTX1, NPTX2, NRIP3, NRROS, NSUN5, NT5E, NTSR1, NUMB, NUP50, OAF, OAS1, OAS2, OASL, OGFRL1, OLR1, ONECUT2, OPTN, OR52N2, OTULINL, P2RX4, P2RY2, P2RY6, P3H2, PAAF1, PACC1, PAG1, PALD1, PANK1, PANX1, PAQR8, PBX4, PCTP, PDE4B, PDGFB, PDPR, PDSS1, PDXK, PEA15, PECAM1, PFKFB3, PHACTR2, PHACTR3, PHF13, PHF14, PHF23, PHLDA1, PHLDA2, PHLDB1, PI4K2B, PIGB, PIGM, PIK3AP1, PLA2G15, PLAGL1, PLAU, PLAUR, PLEK, PLEKHA1, PLEKHF2, PLIN2, PLK3, PLLP, PLPP1, PLXDC2, PMAIP1, PML, PNCK, POPDC2, POU2F2, PPARG, PPEF1, PPIF, PPIL1, PPM1B, PPP3CC, PPTC7, PRAME, PRDM1, PRDM8, PREB, PRICKLE1, PSD3, PSRC1, PTAFR, PTGER2, PTGS2, PTPN1, PTPRO, PTX3, RAB3IP, RAP2C, RAPGEF1, RASA1, RASEF, RASGRP1, RASL10A, RASSF4, RASSF5, RCAN1, RCBTB2, RCSD1, REC8, REL, RELL2, RET, RETREG1, RGCC, RGPD1, RGPD2, RGS1, RGS16, RGS18, RGS19, RHOT1, RIPK2, RMI1, RNASEL, RND3, RNF144B, RNF166, RNF19B, RNF24, RNF26, RNF34, RNF8, RNGTT, RPS6KA4, RRAD, RSBN1, RTL10, RTTN, RUMY4, S100A10, S100A3, S1PR3, SAMD9L, SAT1, SCAF11, SDC4, SELE, SERPINB1, SERPINB2, SERPINE2, SERPINF1, SERPINH1, SESN1, SETDB1, SETDB2, SFXN5, SGIP1, SGK1, SGO2, SH2B1, SHISAL1, SHQ1, SIGLEC14, SIRPA, SIX5, SKIL, SLAIN1, SLAMF1, SLC11A2, SLC15A3, SLC19A1, SLC1A5, SLC22A15, SLC22A16, SLC25A24, SLC25A25, SLC29A1, SLC2A5, SLC2A6, SLC31A2, SLC35A1, SLC35B4, SLC35G1, SLC38A12, SLC38A2, SLC39A3, SLC39A8, SLC41A2, SLC43A2, SLC4A7, SLC6A12, SLC7A5, SLC7A6, SLC7A7, SLC9A8, SLFN11, SMAD6, SMAD7, SMAP1, SMOX, SNAPC1, SOD2, SPACA6, SPAG9, SPATA2, SPATA2L, SPI1, SPRED1, SPRED2, SQLE, SRC, SRPRB, SRSF12, SSH2, ST6GAL1, ST8SIA4, STARD8, STAT1, STAT2, STAT4, STAT5A, STK40, STX11, STXBP5, SUGP2, SUSD6, TACC3, TAF5, TAOK2, TBC1D31, TBX18, TEX2, TFPI2, TGFBR3, TGM5, THBS1, TIAM2, TICAM1, TIMM21, TIPE2, TLR5, TLR7, TM4SF1, TMEM116, TMEM158, TMEM170B, TMEM217, TMEM245, TMEM250, TMEM45A, TMEM51, TMEM88, TNF, TNFAIP2, TNFAIP3, TNFAIP6, TNFAIP8, TNFRSF10B, TNFRSF12A, TNFRSF1B, TNFRSF9, TNFSF10, TNFSF14, TNIP3, TNRC6B, TOM1, TP53INP2, TRAF1, TRAF3, TRAM2, TRAPPC11, TREM1, TREM2, TRIM13, TRIM33, TRIP10, TRMO, TRPM2, TSC22D3, TSEN2, TSPAN31, TSPOAP1, TTC13, TTK, TTYH2, TUBB2B, TUT4, TWIST1, TXNIP, UBASH3A, UBE3D, UBR2, UCN2, UPB1, UPF2, UPP1, UQCC1, USP12, USP32, VAV1, VCAN, VEGFA, VIM, VLDLR, VWF, WDR27, WIPF1, WTAP, XPO5, XXYLT1, YPEL5, ZBTB43, ZC3H12A, ZC3H12C, ZCCHC8, ZFP2, ZFP36L2, ZFP69, ZMIZ1, ZMYM3, ZMYM4, ZMYND15, ZNF106, ZNF140, ZNF143, ZNF239, ZNF318, ZNF366, ZNF439, ZNF490, ZNF573, ZNF589, ZNF684, ZNF692, ZNF697, ZNF789, ZNFX1, ZSWIM4

Column: oncotarget-07-55473-s002.xlsx-DEGresults_Grp2AvsCtrlA-Symbol
Caption: activator (PLAU) and CD44 was observed at 3 hrs of co-culture (Figure 2A and **Table S1**)
Genes (743): ABCA1, ABCA2, ABCA3, ABCC4, ABCC5, ABHD14A, ABI3, ACOT13, ACOT9, ACOX2, ACSL1, ACSL4, ACSL5, ACTRT1, ADA2, ADAM15, ADAMDEC1, ADAMTS1, ADAP2, ADAR, ADCY9, ADGRG5, ADGRL1, ADGRL2, ADK, ADM, ADORA2B, ADORA3, AGT, AHI1, AIDA, AIF1, AIM2, AK2, AKAP1, AKIRIN2, ALDH1A1, ALDOC, ALG1, ALG8, ALOX5, ALOX5AP, ALPP, ANG, ANKLE2, ANKRD33, ANKRD36B, ANKRD37, ANXA1, ANXA2, ANXA6, AOAH, AP1S2, APLP2, APMAP, APOBEC3A, ARHGAP15, ARHGAP30, ARHGAP5, ARHGDIB, ARID2, ARMCX1, ARMCX6, ARPC3, ARSD, ASGR2, ASPM, ATF3, ATF6B, ATG7, ATOH8, ATP2A2, ATP2B4, ATP6V1D, ATP8B2, AUTS2, AXL, AZI2, AZU1, BAMBI, BASP1, BATF2, BCAP29, BCL2, BCL6, BCOR, BEGAIN, BHLHE22, BMF, BMP8B, BNIP3, BNIP3L, C1QC, C1orf162, C3, CAMK1, CANX, CARD16, CARD19, CARD9, CASP1, CASP4, CCDC28A, CCL13, CCL2, CCL23, CCL3, CCL3L1, CCL4L1, CCL4L2, CCL5, CCL7, CCL8, CCM2L, CCND3, CCR7, CD14, CD163, CD163L1, CD1D, CD209, CD36, CD48, CD86, CDH2, CDKN2C, CEACAM6, CEBPB, CELA1, CENPQ, CFAP119, CFC1B, CFD, CFDP1, CHMP5, CHPF, CHST14, CHST3, CHSY3, CITED4, CKB, CKLF, CLEC11A, CLEC5A, CLIC4, CLSTN1, CLSTN2, CMIP, CMPK2, CMTM3, COL4A1, COL8A2, COLGALT1, COQ8A, CORO1A, CORO1C, CPQ, CRISPLD1, CSE1L, CSF1R, CSK, CSTB, CTSB, CTSD, CTSG, CTSH, CTSL, CXCL10, CXCL13, CXorf38, CYB561A3, CYB5A, CYB5D2, CYBB, CYP1B1, CYTIP, DAB2, DAG1, DCANP1, DCBLD2, DCN, DDIT4, DDIT4L, DDX60, DENND1A, DENND5A, DHCR24, DHRS9, DHX58, DIAPH1, DIPK2A, DMRTA2, DMXL2, DNAH10, DOK2, DOLK, DPYD, DSC2, DSG2, DUSP1, DUSP6, DYNLT1, DYNLT3, EBI3, ECHDC3, ECI2, EFNB1, EGR1, EGR2, EGR3, EHD4, EIF2AK2, EIF5, ELAC2, ELANE, EMC1, EMP1, ENSA, ENY2, EPB41L3, EPSTI1, EPYC, ERLIN2, ERMAP, ESYT1, ESYT2, ETV5, FABP5, FAM156A, FAM162B, FAT1, FBLN1, FBXL6, FCER1G, FCGR1A, FCGR2B, FERMT3, FEZ1, FGD2, FGL2, FHIP2B, FLNB, FLT3, FOS, FOSB, FOXA1, FPR1, FSTL3, FTH1, FTL, FUT4, FYB1, FZD7, G6PC3, GABPB2, GAS6, GAS7, GBP1, GBP2, GBP5, GFI1, GHDC, GIMAP4, GIMAP5, GIMAP8, GLIPR1, GLIS3, GLRX, GM2A, GNA15, GNG10, GNG11, GOLGA8B, GPC1, GPC3, GPNMB, GPR183, GPR35, GPR65, GPR84, GPRC5C, GPSM3, GPX7, GRB2, GSDME, GSTM4, GTF3C1, GTSF1, GYPC, H2AC18, H2BC5, HACD2, HACL2, HAVCR2, HBEGF, HCK, HEBP1, HELZ2, HERC5, HERC6, HESX1, HGD, HHEX, HILPDA, HMOX1, HNMT, HNRNPDL, HOOK3, HOXA9, HPSE, HSD17B7, HSPA5, HSPA6, HYAL3, ID1, ID3, IDO1, IFI16, IFI27, IFI30, IFI35, IFI44, IFI44L, IFI6, IFIH1, IFIT1, IFIT2, IFIT3, IFITM1, IFITM2, IFITM3, IFT25, IGFBP3, IGFBP7, IL10RA, IL18BP, IL1B, IL1RAP, IL1RN, IL4I1, IL6, IQGAP2, IRF7, IRF9, ISG15, ISG20, ISY1, ITGAL, ITM2C, JAG2, JAML, JUN, KCNJ2, KCNN2, KCTD12, KIDINS220, KIT, KLF2, KLF4, KYNU, LACC1, LACTB, LAMP5, LAMTOR2, LAP3, LCLAT1, LEMD3, LGALS1, LGALS9, LILRB3, LMF2, LPAR6, LPL, LPXN, LRMDA, LRP5, LRRC8C, LRRK2, LRRN1, LTC4S, LUM, LY6E, LY96, LYN, LYRM1, LYSET, MACF1, MACROH2A1, MAD2L1BP, MAFB, MAN2A1, MAPK8IP3, MARCKS, MAT2B, MBP, MCL1, ME3, MEF2D, MERTK, METRNL, MMP9, MNDA, MOB1A, MOB3C, MPP1, MRPL42, MS4A3, MS4A4A, MS4A6A, MS4A7, MSC, MT1A, MT1E, MT1F, MT1G, MT1H, MT1M, MT1X, MT2A, MTCL2, MTF1, MTHFD2, MTSS1, MVP, MX1, MX2, MXD1, MYADM, MYBPH, MYOF, NABP1, NAGK, NAMPT, NAPSA, NAV3, NCAM2, NCF1, NCF2, NCF4, NDRG1, NDUFB9, NEXN, NFIB, NFKBIZ, NIBAN2, NKTR, NLRC4, NOD2, NQO1, NR4A2, NRP1, NSF, NSL1, NSMAF, NT5DC2, NTRK2, NTSR1, NUCB2, NUDT5, NUMB, NUP210, OAF, OAS1, OAS2, OAS3, OASL, OGFRL1, OLIG1, OLIG2, ONECUT2, OR52N2, OSBPL11, OSCAR, OSM, OSTF1, OTOF, OXCT2, P2RX1, P2RY8, PAOX, PAPLN, PAQR8, PARP10, PARP14, PARP9, PAXX, PCDHB2, PCNT, PENK, PFKFB4, PGAM1, PHF11, PHF21A, PHIP, PHLDA1, PID1, PIEZO1, PIK3AP1, PILRA, PITX1, PKD2L1, PKIB, PLA2G7, PLAAT4, PLAU, PLAUR, PLEKHB2, PLEKHO1, PLEKHO2, PLIN2, PLPP3, PLPP6, PLPPR3, PLSCR1, PLXNB2, PMPCA, PNPO, PODXL2, POLE, POM121C, POMC, POMT1, PPARG, PPP1R15A, PPP1R27, PPP2R3C, PRAME, PRDM1, PRKAG2, PRKCB, PROS1, PRPF3, PRTN3, PSEN2, PSMB8, PSMB9, PSTPIP1, PTAFR, PTGER4, PTGR1, PTGS2, PTPN7, PTPRE, PTPRF, PTPRK, PTTG1, PVR, PYROXD2, QPCT, RAB31, RAB32, RAB8B, RAC2, RASSF4, RBM14, RCBTB2, RENBP, RESF1, RET, RGL1, RHOU, RIDA, RIGI, RILPL2, RIN2, RNASE1, RNASE6, RND3, RNF130, RNF14, RNF213, RNF24, RPL39L, RPS6KA2, RPS6KA4, RRAGD, RRP12, RSAD2, RTN3, RTP4, RUBCNL, RUSF1, S100A10, S100A11, S100A12, S100A4, S100A8, S100A9, SACS, SAMD9, SAMD9L, SAMSN1, SASH1, SASH3, SC5D, SCAP, SDCBP, SDS, SDSL, SEMG1, SENP6, SERINC3, SERPINA1, SERPINB2, SERPING1, SERPINH1, SERPINI2, SEZ6L2, SGIP1, SGK1, SGTB, SH2B1, SH3BGRL3, SH3KBP1, SHFL, SIGLEC1, SIGLEC14, SIGLEC7, SIGLEC9, SIK1, SLA, SLAMF8, SLC11A1, SLC11A2, SLC12A9, SLC19A1, SLC1A5, SLC25A24, SLC27A3, SLC29A1, SLC2A3, SLC2A5, SLC30A7, SLC38A10, SLC39A14, SLC39A8, SLC3A2, SLC4A7, SLC5A6, SLC7A1, SLC7A2, SLC7A6, SLC7A7, SLCO2B1, SLPI, SMAP2, SMCO4, SMPDL3A, SNX11, SNX2, SNX3, SNX7, SOD2, SORL1, SP110, SPACA6, SPATS2L, SPG21, SPI1, SPP1, SRGN, SRPRA, SRPRB, ST3GAL3, STAP1, STAT1, STAT2, STAT4, STEAP3, STING1, STX11, STX7, SVIL, SYTL3, TACSTD2, TARBP1, TBX15, TCEAL8, TCN1, TDO2, TECR, TGFBI, TGM5, THBS1, THBS4, TIFAB, TIMP3, TLR8, TM9SF2, TMEM109, TMEM126B, TMEM132A, TMEM168, TMEM171, TMEM45A, TMEM86B, TNF, TNFAIP6, TNFRSF1B, TNFSF10, TNFSF13B, TOM1, TOR1B, TPK1, TPRA1, TRIB1, TRIM22, TRIM31, TRIM47, TRIM5, TRIP4, TRMT1, TSC22D3, TSNAX, TSPAN32, TUBB6, TXNDC12, TXNIP, TYROBP, TYW1B, UBA7, UBE2E1, UBE2E2, UBE2L6, UFSP1, UGP2, UTS2, VAMP4, VAV3, VIM, VLDLR, VPS26C, WIPF1, XAF1, XAGE1A, XAGE1B, XBP1, YWHAZ, ZFP36, ZNF366, ZNF518B, ZNF585A, ZSWIM4
